Paper: PMC10820228
Gene lists read by software from the paper's tables and supplementary files (Rummagene). Names were converted to human gene symbols, whatever the organism studied; row order is not kept.

Column: pharmaceutics-16-00030.nxml-Table_5-Formulation
Genes (6): C2, C3, C4A, C5, C6, C7
